Paper: PMC12220674
Gene lists read by software from the paper's tables and supplementary files (Rummagene). Names were converted to human gene symbols, whatever the organism studied; row order is not kept.

Column: 40246_2025_783_MOESM1_ESM.docx-0-Name
Genes (5): AGT, CASP1, CXCL1, LCN2, PSMB9
